Paper: PMC9461220 (part 2 of 5)
Source: Rummagene, which extracts columns of genes from supplementary tables. Genes are given as human symbols even where the study used another organism, and not in the table's order.

Column: 12967_2022_3612_MOESM4_ESM.xlsx-10_CSF_EV_vs_whole_CSF-gene_id
Genes (2015): SH3TC2, IL32, SPG21, GNG5, ENSA, CRYBG1, RPS23, UGP2, CD52, RPL9, COXFA4L2, FHAD1, UQCR10, TAOK3, TPMT, NFU1, ARMH1, CAPS, TTR, RPL15, LRMDA, SMAP2, LMOD1, ADARB1, LRRIQ1, TPST1, IFT22, SFRP2, MAP6, TMEM126B, FAM184A, IGFBP5, RPL35, ZNF350, MT3, TPPP3, EEF1AKMT2, AIF1, TIMM22, IGFL4, ELMO1, ITPR1, SVBP, PRKCQ, NCOA1, DNPH1, NUDT1, SKA3, SLC35F3, CIMIP2B, TEX11, CNRIP1, DDX11, ARMCX1, RRAGD, ADPRH, VAMP8, MEF2C, CCR5, TPD52L1, ZCWPW1, AK7, ACTN2, OBSL1, ZDHHC13, SETD3, CST3, CYBB, SLC25A38, NCF2, USP47, GALNT11, PHF11, RPS19BP1, SELENOK, SPACA9, DDIT3, ANKS3, GPNMB, DENND2A, TNFRSF21, ZNF875, STON1, KBTBD8, UFSP2, PKNOX2, HSPB8, NTRK3, TYMS, GNG11, SEPTIN4, CHPT1, PLEKHS1, MS4A7, CLEC7A, PDGFRB, AKR1C2, UCK1, LSM10, COMTD1, OXA1L, SDC2, CCDC74A, APOLD1, VAT1L, RPS19, NINJ1, EMP3, ZNF277, MGMT, NQO2, APBB1, ABCA3, TUBG2, TAGLN, SELENOM, EPHX2, SLF1, TMEM141, PPM1M, KANK1, OSGEP, SORBS3, LETMD1, SH3BGRL3, FGR, CD3E, TRPM3, NDRG2, FTH1, SERF2, ALG6, CYRIA, JAZF1, HPGDS, C19orf44, S100A8, TNFRSF14, FHIT, TMEM14C, ECHS1, NDUFB11, NAA20, DACT1, RGS3, FEZ1, PRPS1, ECM2, LAMTOR4, EIF3G, LYVE1, PDLIM1, PRADC1, LY86, CEP126, CHMP4B, ITSN1, POLR3K, SGK3, ATP6V0D1, DUSP16, DDAH1, DRC2, ITPKB, RNF135, SNAP91, MRPL54, BST2, WIPI1, BAG1, FBLIM1, EPSTI1, PEF1, THNSL2, LYPLA2, NDUFA12, PRELP, LAMTOR2, CSNK2B, DNAJB2, ADORA1, UBE2E2, MOSPD3, ZFAND2A, SLC12A6, PLCB2, FAM107B, RPL18, LILRB4, ANKRD22, CCDC146, TYROBP, SULF1, ATG3, CZIB, ZNF358, TPRG1L, ABHD4, COTL1, TRIML2, OGG1, PNRC2, EXOC4, RPL6, CSTA, KIF3B, BGN, TCEAL7, FXYD6, RPS15A, PNRC1, RORA, NDRG1, GBGT1, RRAS, PDE5A, DTNA, KLHDC7A, ARLN, URM1, TRAPPC1, PPP1R3F, RSPH4A, PYCARD, RPL7A, TNFSF12, CD36, PEA15, MGST2, TTC13, DCAKD, OPTN, UBXN6, SCARA5, ENPP4, NDUFS6, CNN1, COX5A, IGSF6, FBN1, PSMB10, ATOX1, RASGRF2, MRPS25, S100A10, KIF13A, PLCL1, CCL5, ETS2, MRPL20, SLC13A4, AOC3, TNS1, HLA-DMA, NDUFS7, GIMAP4, LTB, PRDX5, PGM5, ECSIT, RPS16, WDR45, CLXN, ARAP1, TBXAS1, ZNF568, RPL14, COA5, CEMIP, TNFSF10, CFAP210, SLC6A12, DAGLB, IFNGR2, TLE5, RPL24, NAA38, SASH3, KLRB1, PLXDC2, RHOC, WDR38, LCMT1, NOP53, PDPN, TSPO, EFEMP2, CARD16, ZNF423, STAC3, EFHD1, ERGIC3, VPS35L, ABI3, UCP2, USF2, SUSD3, SNTA1, DPYSL3, EIF3H, CAPZB, TRMT9B, ALDH1A2, DEF6, KRTCAP3, SGK1, GTF3C6, TIMM17B, COQ10A, PLPBP, NACA, BBOF1, DCP1B, CTDNEP1, MRPL52, NEK2, EVI2A, ARMC3, PCSK1N, RPS12, COX6B1, TOLLIP, GNGT2, ERMN, CFAP276, BIN2, CCNJ, NDN, RPL27A, HDAC11, C1R, RAB3GAP2, ATP5MF, ZNF219, COMMD4, ZNF100, FXYD1, NDUFA1, LIMS2, ATP5ME, FAM111B, TCEAL9, ID4, C22orf39, SYF2, GPRASP2, COX4I1, ATP5PO, CUTA, MYO1F, MRPL55, CCNDBP1, KLHDC8B, TIMM9, CD53, TCTA, MOK, SLA, RRAD, FAM124A, LAIR1, AKTIP, UROD, RNASEH2C, HADHA, STYXL1, SLC27A5, NCAPH, MARCO, ZNF397, ACYP2, PALS1, CREM, NBPF14, RAB3IL1, RPL39, IDNK, CA2, PSMG3, MAN2B1, DAPK3, IGFBP6, PCBD1, GON7, AKIP1, TINF2, CFAP184, PRR13, CA11, HLF, MRPS26, GAS7, MCRIP2, FUOM, AK3, CD48, GTSF1, PHACTR2, GUK1, FUZ, NDUFB3, NUDT3, KIF9, FOXC2, C1S, CFAP45, DZIP1, MTFR1L, TAX1BP3, S100B, STMP1, PLP1, ZNF106, LRATD1, CD14, TCN2, PNPLA4, KRT23, S100A13, MTRES1, NR3C2, SLC38A6, FOXO1, RHOQ, RNASE1, CFD, SEC11A, HRAS, METTL9, ATOH8, C3orf18, C16orf89, SH3D19, BRI3, LAMTOR5, TIMM8B, SLCO4C1, PIERCE1, ACADM, CEP112, ECI2, NDUFB5, MKKS, DMAC1, FANCD2, VAMP3, RAB32, HOMER2, SPP1, HEBP1, LYZ, ATP2B2, DAW1, RASSF2, FAAP20, H2BC12, SYNPO2, QKI, RPS15, HSPA2, DAAM1, TGFA, PDK3, NPL, HAVCR2, MTLN, PRTFDC1, PRICKLE2, NTAN1, SMPDL3A, PMAIP1, CASP1, VIM, BATF3, ATP1A2, PRX, FAM120AOS, CALM1, CLDN11, ATG16L1, LPL, MSRA, SYT13, EFHC2, RPS20, PSENEN, SPECC1, TXNL4A, CTSK, ANAPC13, INPP5K, FCER1G, SEC61B, SERPING1, AHNAK, HSPB6, BHMT2, RPL3, CPPED1, TTF2, RPS27, MEA1, ZNF585B, PLBD1, IGF2BP3, AHCYL2, BEX3, SOX4, ANTKMT, INPP5D, RPS25, CASC3, GSTM3, OAS1, NDC80, AUH, CYSTM1, DYNC2I1, FGFR2, FLVCR2, SERPINF1, SEL1L2, ASS1, MFRP, ACOX2, LPIN2, FAM81B, EXOSC9, DRC12, MTIF2, CEP63, PPCS, APCDD1, CGNL1, RAP1A, IFITM1, TSR2, ZNF226, ECH1, NHP2, CEND1, HIKESHI, H2BC21, MTUS2, RPS13, MSRB2, ZEB1, ABRAXAS1, NHSL2, CYS1, ACTR1B, PCOLCE, ADAM28, SPEF2, ZNF75A, MICOS13, TMEM243, LTC4S, TNFRSF10A, CAB39L, PSAPL1, PRMT7, LCA5, CYP27A1, CLIC6, ARHGAP24, BTAF1, SPRYD3, DOK7, FRAT2, HSD17B11, GRAMD1B, GTPBP6, USP2, SPI1, NPC2, CLEC10A, ADCY5, PJA1, AOAH, IGFBP4, XRCC2, KIF27, LYRM4, SELENOH, FLYWCH2, FAU, POLR1D, EML1, COL3A1, PARK7, AP1S2, H1-2, UQCRH, PLEKHO2, ADAP2, DYNLL1, FYN, CCDC159, C1QB, CSTPP1, MCOLN2, BICC1, RIMS2, SNRNP35, HDGFL3, PID1, GEM, GAP43, HSBP1L1, MOAP1, TMEM126A, MXD4, RNF130, POLE4, COX8A, ATOSB, UCHL1, PLEKHB1, HLA-DRB1, PPP1R1A, MED29, TCEAL4, PTH1R, RILPL1, BDH2, ZFP3, SIRT2, PRMT2, CFH, GSTP1, G0S2, PTN, TM4SF18, AIFM3, TMEM256, VGLL3, HLA-DPA1, HLA-DQA1, ITGB1BP1, TRAPPC2L, TYMP, GNAS, NSA2, NWD1, CEP68, DNAI4, PSME3IP1, SNRPN, JHY, FOLR2, XRCC1, PLEK2, PRLR, DCN, TPM1, MRPL57, ZNRF2, DBI, DBP, TRAK2, OLR1, NDUFS2, SLC39A8, MFAP1, ABCA4, CLIP3, COX7A1, C3, APOC1, RPL38, CCDC167, ATP5MJ, DOCK8, FLOT1, VSTM4, SRP14, ANKRD54, TEF, MZT2B, SLC39A10, LAP3, TMA7, TCEAL8, DEDD, SAMD9L, PARL, CLCN4, KANK2, NME4, KLHL5, CYB5D2, SLC30A7, OSBPL3, ENKD1, ERI3, NDUFV1, NUP155, ANP32B, PYM1, SH3RF2, ITPRIPL1, FOXJ1, TOMM7, FKBP5, PRELID1, DTNBP1, BBLN, UQCR11, WASF3, RNH1, COBLL1, SYNJ1, PLAAT3, ENPP2, HLA-DQA2, DEAF1, GBP3, AEBP1, DPH5, LST1, DKK3, PHETA2, DCDC2, ACACB, ALOX5, CDC7, CHCHD6, SPOCK3, SHFL, SORBS2, SIRT3, KLHL21, STAT5B, GCNT2, CTF1, SSR2, CSRP1, MBP, HCST, HOATZ, PPP1R11, SPMIP6, JAM2, NME5, DIXDC1, METTL26, CLTA, SNRNP25, KIAA1755, ALOX5AP, CTSZ, SOD3, ATP5F1D, ALKBH7, F13A1, ITGAM, KCTD12, RPRD1B, CORO2B, SMIM19, NDUFA3, HENMT1, SMIM5, NPTXR, DNAJC4, STX5, COPS7A, ACTB, RIN3, MDFIC, KDR, FAM50B, ALDH6A1, MFF, MCUB, NDUFV3, SPTAN1, AKAP13, ARHGEF37, EIF1, NDUFAF3, PLEKHO1, GATM, GABARAPL2, CFAP77, CUX2, PPP1R12B, TSTD1, MOCS2, RNASE6, HEYL, TPK1, RGN, GLUL, SGO2, FBLN1, SRI, KXD1, WDR37, EFEMP1, EVI2B, MORN1, DUT, MGP, MARK1, SPAG6, TXN2, SYNE1, AURKAIP1, HIBCH, TBC1D1, PLA1A, KCNMA1, HELLS, E2F3, MICOS10, H2BC5, PTPN6, ALDH4A1, CFAP251, SLC35A4, ME2, HLA-DQB2, SMIM10, RBP1, VMO1, SPON2, SGF29, SNU13, MMP2, MAGED1, NAA10, UBE2C, POMC, TIMM10, NICOL1, TCEA2, RGCC, ARFGAP2, TTC12, SNTB1, MVB12A, SETDB2, NAGK, FDX1, ERICH3, HLA-DQB1, ZNF688, MAP3K13, STAB1, RAMP2, COX6A1, NDUFA9, DRC8, HLA-DRA, RPS24, ZBED11, HIGD2A, NCOR1, WIPF1, KCNJ13, DOK2, CLIC2, TMEM208, S100A9, UBE2D4, TP53I3, RARRES2, ARL5B, PHPT1, UBXN1, KIF11, CRABP1, TMEM134, LY96, UACA, PGAM1, SYT1, SRPRB, DRAM2, WASHC3, CAPSL, RAB6B, DYNC2H1, LIMD2, IGFBP7, HOXA13, PPIL1, ARL2, IMP3, BLVRB, SPARC, GPX4, RSPH1, TIPE2, MTURN, GMPR2, AIM2, BEND5, C3AR1, CPM, GLIPR2, HLA-DRB5, RGS1, MYRIP, COMMD9, PTPN13, GIMAP1, COPRS, ATP2B3, POLR2I, PLTP, SF3B5, VPS45, NIN, RPS29, C19orf38, LRP1, LRRC23, LILRA2, MCRIP1, ABAT, TRAPPC6A, RENBP, COA3, COPZ2, SPATA18, ZNF32, SPARCL1, WDR86, SH3BGRL, RPL39L, CDIP1, ADISSP, CYB5A, DPT, AKR1C1, AIP, ARMCX2, PILRA, ADAM22, RACK1, VWA3A, CCDC106, CP, NPHP1, SRGN, MRO, DAPK1, NDUFA6, POLR2J, CFAP36, PCP4, TPT1, PARD6A, RGS4, AKAP7, TOGARAM1, RNF7, ECHDC3, WWOX, EDEM3, LPAR6, RNASET2, ACAA1, GPD1L, FHL1, PDZD11, PPP1R7, NECAB1, ROPN1L, MAGEA3, GPSM3, ZNF280C, CD74, RIMKLB, NECTIN1, MILR1, FUNDC2, DYRK1B, CFAP410, NCALD, KCTD21, ARNT2, ZNG1A, RALY, FADS2, MEDAG, CIB1, HPD, EPB41L3, MOB3C, CPQ, PLEKHJ1, KRT5, NR3C1, RASGRP3, KIF14, IFI44L, CHD2, LMO2, FBXO7, EMP2, IFI27L2, ASPM, NNAT, COA8, ATP5IF1, CCDC14, RPL27, ACY3, DENND2B, FCGR2A, CFAP90, DNALI1, EIF3K, RPL10, C7, MRPS21, SESN1, LRRC27, DNAH12, GNG2, C1orf54, ELOF1, SESN3, IFT20, JCAD, KCNK5, AQP1, CMTM3, NDUFB8, SVIL, FEZ2, NDUFAF8, KATNAL2, FBXW4, SLC1A1, A2M, GNB4, RILPL2, QTMAN, ALDH3A2, SAMD4A, COX7A2L, LIMK2, ZNF329, HTRA1, SGPP1, CCDC90B, FCGR3A, HACD4, KLF9, COMMD7, SLC25A11, PLA2R1, SLC25A4, ATP5MC2, QPRT, PLCB4, GPX1, TANGO2, ARPC2, PPP1R12C, FBL, MRPS14, PANK1, GIMAP6, ANAPC11, RRP7A, LPXN, RPLP1, FAM162A, PPP1R18, FARS2, ARPC1A, SELENBP1, PFDN5, PPP1R14A, PRXL2A, IFI35, THAP7, SUMO3, MORN2, ADA2, FN3K, CCS, BLNK, PYURF, RAI2, MTIF3, TSPOAP1, TRIM22, FAM229B, SUCLG1, UBE2Q2, TGFBI, POLDIP2, WNT3, COL13A1, IFFO1, CABLES1, SERP1, ATP6V1F, HAGH, MRAS, MRPL34, MRPL41, NAXE, SERPIND1, FERMT3, TLN2, SYDE1, PRR11, ACSS3, CFAP44, ATP6V1B2, PDE1A, IQCK, ERICH2, AK9, MAFB, PNKD, ZZEF1, RBM12B, TIMM13, UQCRFS1, NCAPG, DECR1, EEF1D, TPBG, RAB5C, CSTB, LPAR1, C1QC, PLD5, MORN4, NENF, PMM1, PALMD, DIO2, ANO8, NIT1, RPS4X, CHCHD7, EIF3L, LCP1, NSRP1, CCN5, RPL8, MRPL48, COQ4, DOCK11, OSCP1, PPP1R3C, BCL7C, ULK2, C11orf68, SSR4, RPS14, DTL, CX3CR1, SORBS1, ECHDC2, PSMB9, PDZD2, NTPCR, CDR2, COL4A6, BRK1, SURF2, ATOSA, BET1L, NCF4, EPOP, HDAC9, RPL32, COMMD6, PPP1R1B, CTDSP1, COA6, LSP1, RPL12, KIFC1, IFI27, POLR2E, STRIP2, BLOC1S1, NDUFA11, DYNLRB1, KRT13, TIMM10B, SHANK2, CLPP, RARB, MLH1, ANLN, SPART, ZBTB47, VSIG4, NDUFB2, ABHD14B, PKIG, COX5B, RAB13, ATP5MG, SNX3, IKZF1, GPR34, UBA52, CHCHD1, AK1, ALDH1L1, HOPX, CTSS, PPP1R21, ISLR, USP9Y, AKR7A2, TIPE3, BCL2L13, COLEC12, RPS21, OCEL1, F11R, IFT46, ATP6V0E2, RPS28, ISCU, ZMYND10, FPR1, STC2, UQCRB, TCEA3, CBR1, PPP1R14B, CLN8, LOC728392, CEBPD, MT1G, GABARAPL1, RPL35A, RPL4, NDUFC1, EPB41L4B, TMOD1, MXRA8, MNS1, TNNC1, PPFIBP2, MRFAP1, KCNK2, RAB31, ZNF260, GLI3, MIMS2, PDHB, IGBP1, SLC2A5, BORCS7, UPF3A, VAMP5, HCLS1, LGALS1, RPL5, RPS9, TOM1, TZMP1, PKIB, HAMP, BAHCC1, PLB1, THRA, CD7, CCNI, DCTD, COX16, UQCC5, MIEN1, MPST, FMOD, LAMTOR3, MYL9, ATP5MC3, FTO, VAMP2, BABAM1, BEX4, GAPT, RHOU, CLU, RAB11B, SSU72, TMEM176B, TUBA4B, ACSS1, VTI1B, CFAP43, IFTAP, FCGR1A, AKR7A3, CNKSR3, UFC1, ODAD3, TRADD, RIT1, TMEM160, EID1, ZNF853, PIP5K1B, PLA2G5, MAPK4, BABAM2, RAB3IP, GRPEL2, UBXN11, CDK20, OAS2, OSTF1, RPL37, SMIM26, GMFG, ATPAF1, ZBTB37, MAGED2, TUB, RND2, DRC9, FANK1, SH3PXD2A, CC2D2A, IRAG1, DRC1, CCDC28A, HIC1, METRNL, UQCRQ, AKAP9, CAMTA1, RILP, RPL31, BNIP3, SKAP2, LHFPL6, ZRSR2, SLC35F2, TNFSF13B, COX7B, PSMB8, MAP2K6, CNDP2, CD4, CCDC80, C1orf122, ODAD4, DNAH5, LAMA4, ZSCAN18, OST4, ENPP6, RPL34, BCAT2, SCAND1, FXYD5, CD86, SLC27A4, ESPL1, PPP2R2D, IFITM3, SPECC1L, NDUFS8, ALDH2, FBXL5, TTLL4, ZNF524, MRPL33, CFAP95, RBMS1, MAP3K7CL, NME9, BHLHE41, CHCHD10, MED11, NDUFA10, EHHADH, TMEM150A, GZMA, SLC7A8, DNAH11, COMMD1, RPL22, CXCL14, TRIM69, PDLIM4, RTL8C, MPC2, FABP4, TUBA1B, PAAF1, MMP24OS, RBP4, KIF4A, NLRP2, THBS1, RPRM, RPL30, TMSB10, RHOG, ZNF367, SNAPC5, LGALS9, CTNND2, NKX3-2, TSC22D3, ACTA2, HPGD, C1orf53, RBM47, SFRP4, OGN, SLC9A9, ALPK3, HCFC1R1, RORC, DGCR6L, GYPC, ESD, VAV3, SPAG7, CRTAP, B9D1, GBP1, CIRSR, PTPRN2, CDK2AP2, TMEM41B, ATP6V1D, LYL1, FBXO25, PHYH, CISD3, RIN2, RNF5, TMEM71, LDHD, ABCA12, SLC1A3, PPCDC, CRYAB, CYP4F3, EIF3F, FAM174C, RAB34, WAS, CYBRD1, SCML1, EYA4, GRIN1, ISOC2, PSMF1, HLA-DMB, LAMTOR1, ZNF484, DUSP22, RPS18, ARRB2, TXNRD2, HSPB1, RPL18A, TMTC3, BICD2, SPTLC1, COX7C, APOD, DAB2, H2AC25, DRC4, CETN2, SNCA, NDUFB10, PTPRM, RABAC1, KCNS3, CHMP2A, CLYBL, LAPTM5, THAP4, UXT, TMEM230, CLDN2, HCK, RBMS3, SSNA1, PDE6B, PEBP1, IAH1, RPL29, NSMCE1, PEX11A, GLIS2, LDLRAD4, SIRT5, NEIL3, SYNM, TSSC4, PIN4, RPL36AL, JTB, ROMO1, LDOC1, YBX1, ACAT1, PDLIM2, HVCN1, LNPK, CD37, CORO1A, SMDT1, GALC, PFKFB2, RPS6, GASK1B, SAT2, CEBPA, C19orf53, NUDT16L1, CNPY3, C1orf162, TFCP2L1, EDF1, CHLSN, CDO1, LRIG3, PHYHD1, NEDD9, TRIR, DPCD, SULT1C4, ANK2, EDN1, MAPKAP1, ACP1, SLC13A3, BUB1, NMI, COPE, PTRHD1, MITF, SLC24A4, GBP2, PPP2CB, RPS27A, SNX21, PMVK, ITGB2, ATP5F1E, TMTC1, GTF3A, LAT2, TXNIP, PSMG2, ANKRD35, SELENOP, NDUFS3, ANKRD65, GSTK1, DAZAP2, ARMC9, TMEM14B, ST3GAL5, PXMP2, TREM2, NMRK1, KLHDC3, PXDC1, NCKAP1L, ADH1B, ZIC4, FOLR1, SNCAIP, MIOS, UBL5, OGDHL, ATP11A, DUSP3, SLC5A5, TRMT10B, PPM1L, GRAMD2B, FAM117A, OSBPL1A, FCGRT, MZT2A, SMARCA2, DYNLT4, TGFB3, HDDC2, SCN1B, TIMP3, TDRD3, BANF1, YPEL3, SPAG8, JAM3, ARRDC4, ATP8B1, LYN, UVRAG, ABHD8, PDE8A, AVEN, MICAL2, BMPR1A, CHD9NB, CACNA2D4, PLEKHA4, PDK4, DHRS4, ARPC3, DDAH2, EIF4E3, FABP3, CLEC4E, GGTA1, EZH1, RPS5, MFAP5, FGD6, LACTB, S100A11, C10orf143, SLC25A26, CFAP144, SMCO4, SPATC1L, NINL, IFI16, FIS1, PPARGC1A, GSAP, NDUFB7, KCNAB1, TMSB4X, NELL2, RGL1, RCSD1, PGF, STK16, WDR91, DNAH6, C6orf136, ZIC1, NUDT16, ARL3, RPL19, DLL1, ARHGDIB, EEF1B2, SLC15A4, EPAS1, CLEC5A, POLR3GL, HACD2, ACSL1, HMGN3, FBP2, THBS4, GNG7, RPL26, QDPR, SLC25A18, HNMT, PPIL3, RPS7, FBXO32, CAVIN2, NDUFB1, RAC2, MRPL43, SASH1, VKORC1L1, MAPK15, ALDH5A1, SWI5, RNF181, TUT7, VPS26C, POLR2L, IDH2, SDHC, CDKL2, SLC16A1, KHDRBS3, BCL2L2, CRIP2, C14orf132, RWDD1, EFCAB7, MYO10, ZNF251, RASSF1, MGST3, SAP18, UBE2L6, MYRF, DNAI7, CRAT, CITED4, ANAPC16, SPATA7, COX14, MAF, ALAD, OAZ1, ATP5PF, MORN5, RGS19, DHFR, PTK2B, MMAB, STAT5A, GPRIN1, RPLP2, PDE4DIP, STX12, EIF4EBP2, LXN, CTSH, FAM13A, METRN, ODAD1, SCAPER, SLC25A27, NAALADL1, IFITM2, TNS2, VEGFB, PLEK, CNTRL, BMP8B, SMIM29, C12orf57, CLEC3B, ZNF428, NUPR1, RANBP3L, SPA17, CSF1R, CCDC69, COPS6, HSD17B14, H2AJ, ADI1, APOE, CCDC81, FITM2, IFT54, ZNF487, ERN1, RPS3, GJA3, ATP5F1A, RPL13, TUBA1A, EIF1B, OSR1, DTX3, MPP1, CLEC2B, DIS3L, NRSN2, STXBP6, EIF4EBP1, NDUFA2, GID4, ZCCHC24, FNDC4, RABGAP1L, KIAA0930, PGLS, TMEM219, SLC11A1, NT5DC1, MPC1, NEMP1, NUDT14, GMDS, COPS9, INMT, STX8, FGF2, SERGEF, RPL28, BDH1, MRPS15, ANXA4, MPV17, COX17, SMIM20, CIMAP3, FAH, GPX3, ETFB, PIGP, SPEF1, LIAT1, TMEM167B, PPP3CC, NUFIP1, ZNF521, CD300A, MAPDA, ECRG4, GSTM4, SYK, PGM1, SSTR2, PRMT6, INAFM1, MSR1, ETFDH, APOO, ONECUT3, HBB, COMP, HS6ST2, PPM1B, KIAA1549, MX1, DMGDH, EVL, GLT1D1, NBDY, ZNF540, CD33, NET1, GFAP, ZHX3, WDR13, RPS11, SYNPO, LITAF, HMGCL, DNAH7, NDUFA5, TMEM98, TCEAL1, LSM3, RPL23, FBP1, MYL6, CCND2, F8, TMEM181, TMEM258, SAPCD2, PPP1R42, SLC7A7, ESRP1, MAPK3, RMND1, ACOT11, SQOR, PLEKHA6, FBXL7, RPL36, MTRF1L, PCCA, MRPS33, COXFA4, RPL10A, TCEAL3, OGFRL1, MYL5, CRYZ, ARHGAP15, DCTN3, TCEAL2, IFT172, PPM1N, NSMAF, MFAP4, UQCC2, ZBBX, ATG4A, PLAAT4, VPS51, PADI2, EIF4ENIF1, IDH3G, SRM, MMS22L, CRYL1, EGFLAM, ATP5PD, BASP1, PIN1, CDH24, GJA1, ACAA2, MT1F, C5AR1, ZIC2, ATRAID, FGF1, FGD3, APOBEC3B, KRT10, SPAG16, PTPN21, CHURC1, PEX39, CYTH4, SLC40A1, CHCHD5, TMEM116, HDAC5, HOXC10, SRA1, EFCAB6, DUSP23, THEMIS2, CCDC34, GSTA4, ZNHIT1, PEX7, ALDH9A1, RPL11, CIMAP1B, IFT38, LYPLAL1, CENPI, HIBADH, TPGS2, CYP1B1, RPS8, GLRX5, VCF2, PPIF, FILIP1L, PAXX, HLA-DPB1, KALRN, KBTBD11, ZNF281, PPDPF, CREBL2, CALCOCO1, TMEM107, RNF169, SDHAF2, SELENOW, OARD1, PDZRN3, SURF1, C14orf180, PIP5KL1, FAM110B, CD28, KDF1, PREPL, ATAD5, SART1, MAOB, SFRP1, SBDS, MS4A6A, JOSD2, VPS28, BIN1, DNAAF11, PARVG, TP53INP2, FCGBP, MLST8, CAVIN3, CRADD, NEK11, SLC25A6, ELMO2, HAAO, MAP3K21, ELOB, UNC13B, MORF4L1, RGS10, SCCPDH, EXO1, RPL13A, FRZB, FAM107A, FAM149A, RASSF4, RPL41, PKP2, RALB, MYEF2, SAMHD1, CYTIP, RPS2, RPL37A, GRHPR, USE1, FTL, STX4, CDC6, ARV1, NEDD8, CBX7, GSTM1, WDR76, CLTB, DDR2, BDNF
